Paper: PMC13804074
Gene lists read by software from the paper's tables and supplementary files (Rummagene). Names were converted to human gene symbols, whatever the organism studied; row order is not kept.

Column: v1.xml-Table_2-Antibody_Name
Genes (5): GPX4, HMOX1, MMP13, MMP3, PTGES
